Paper: PMC7608117
Source: Rummagene, which extracts columns of genes from supplementary tables. Genes are given as human symbols even where the study used another organism, and not in the table's order.

Column: 41386_2020_643_MOESM7_ESM.xlsx-NAc_Continuous_vs_Interrupted-Molecules
Caption: the “Opioid Signaling” and “Dopamine Receptor Signaling” canonical pathways were not significantly enriched (Table **S4**)  Table S4
Genes (25): CALR, COL11A2, CPSF6, DPYSL2, EARS2, EDIL3, ELOVL6, FSCN1, GABRA2, GAL, GAPDHS, H3C3, HEPH, HSPA5, HSPA8, ITPKB, MAPDA, NDUFB2, PDIA6, PTK7, SEPHS1, SLC17A6, SOX12, SYT12, XPO1

Column: 41386_2020_643_MOESM8_ESM.xlsx-NAc_Control_vs_Interrupted-Upstream_Regulator
Caption: and sphingosine-1-phosphate phosphatase 2 (SGPP2), were also driven primarily by heat shock proteins (Table **S5**)  Table S5
Genes (67): ADORA2A, APAF1, ATG5, ATP7B, AVP, BAX, CD38, CD40, CHRNA3, CSF2, DBI, DIO2, DIO3, DNAJA3, EIF2AK3, EPHA2, ERN1, G6PC1, GABRA1, GATA1, GSN, H1-6, HIF1A, HNF1A, HSF1, HSF2, IL1B, IL5, ITGB1, KIF5A, KPNA1, MAPKAPK2, MAPKAPK3, MPZ, MXD4, NFAT5, NFE2L2, NOS2, NOTCH3, NR1I3, P4HB, PDX1, PIK3R1, PNPLA8, POR, PSEN1, RAX, RPL22, SEL1L, SELENOS, SGPP2, SIN3A, SLC13A1, SLC16A2, STK11, TBPL1, TCF3, TCF4, TFRC, THBS4, TLX1, TMBIM6, TP53, TRPM8, USE1, YWHAZ, ZNF613

Column: 41386_2020_643_MOESM8_ESM.xlsx-DS_Control_vs_Interrupted-Upstream_Regulator
Caption: and sphingosine-1-phosphate phosphatase 2 (SGPP2), were also driven primarily by heat shock proteins (Table **S5**)  Table S5
Genes (72): ALKBH5, APAF1, AQP1, AVP, BAX, BRD2, CD38, CD40, CIAPIN1, CLOCK, CNGA3, COL4A1, CREB1, CRY1, CRY2, DIO2, DNAJA3, EGFR, EIF2AK3, EMILIN1, ERN1, FLI1, FOXO1, FSHB, G6PC1, HIF1A, HR, HSF1, HSF2, HSP90B1, HTT, IL10RA, IL24, IL5, JAG2, MAPK3, MAPKAPK3, MLH1, MPZ, NCEH1, NDUFA13, NFAT5, NFE2L2, NR1D2, NTF3, OTUD3, P4HB, PDX1, PER1, PIK3R1, PLK3, PNPLA8, RARA, RPL22, SEL1L, SELENOS, SGPP2, SIRT1, SLC13A1, SLC16A2, SOX3, SPARC, SPTLC2, STAT5A, TBX2, TCF3, TCF4, THBS4, TP53, TRPM8, USE1, YWHAZ

Column: 41386_2020_643_MOESM8_ESM.xlsx-NAc_Continuous_vs_Interrupted-Upstream_Regulator
Caption: and sphingosine-1-phosphate phosphatase 2 (SGPP2), were also driven primarily by heat shock proteins (Table **S5**)  Table S5
Genes (68): ACACA, ACOX1, ADRB1, APAF1, APOE, ATP7B, AVP, BAX, CASQ2, CD38, CD40, CNGA3, CNGB3, COL4A1, CYP11A1, DBI, DIO2, DMTN, EIF2A, ERN1, ERN2, ETV5, G6PC1, GABRA1, GJA8, GPER1, GPR37, HSF1, HSP90B1, HSPA2, IL24, IL5, MAPK11, MAPKAPK3, MECP2, MFGE8, MPZ, NCEH1, NCF4, NFE2L2, NPY, NR1H2, P4HB, PDX1, PEMT, PNPLA8, POR, PPP1R15A, PPP1R1A, PRKAA2, SCAP, SEL1L, SELENOS, SGPP2, SLC13A1, SLC16A2, SRD5A1, TAF7L, TBP, TCF3, TCF4, TFRC, THBS4, THRA, TP53, TRPM8, USE1, YWHAZ

Column: 41386_2020_643_MOESM8_ESM.xlsx-DS_Continuous_vs_Interrupted-Upstream_Regulator
Caption: and sphingosine-1-phosphate phosphatase 2 (SGPP2), were also driven primarily by heat shock proteins (Table **S5**)  Table S5
Genes (90): ABCC4, ABL1, ADAM10, ADCYAP1, ADGRF5, ADM, ADORA2A, ADRB1, AIP, AKT1, ALDH1A2, APAF1, APOE, ASIP, ATG5, ATP7B, ATRX, AVP, BIRC2, CACNB4, CASQ2, CCKBR, CCR2, CD38, CD40, CNGB3, COL4A1, CREB1, CREM, CYP3A4, DBI, DIO2, EIF2A, ERN1, ERN2, FGF18, G0S2, G6PC1, GABRA1, GADD45GIP1, GC, GJA8, HSF1, HSF2, HSP90B1, HSPA2, HSPA5, HTT, IL24, IL5, KCND2, KCNIP3, KCNK9, KLB, MAPKAPK2, MAPKAPK3, MPZ, NCEH1, NFE2L2, NPC1L1, NR0B2, NR1D2, NR4A1, P4HB, PDX1, PDYN, PIK3R1, PNPLA8, PPP1R15A, PPP1R1A, PPP1R1B, PRKAR2B, PTH, SELENOS, SGPP2, SH3TC2, SLC13A1, SLC16A2, SMAD5, TBP, TCF3, TCF4, THBS4, TP53INP1, TRPM2, TRPM8, TRPV5, USE1, XIAP, YWHAZ
